Paper: PMC13628523
Gene lists read by software from the paper's tables and supplementary files (Rummagene). Names were converted to human gene symbols, whatever the organism studied; row order is not kept.

Column: CHEM-32-e71320-s001.docx-0-Residue_proton; CHEM-32-e71320-s001.docx-1-Residue_proton
Genes (9): CD4, C2, ANKRD11, CD6, PLAC8, SLC25A5, CD27, C12orf57, C6
